Gene lists read by software from the paper's tables and supplementary files (Rummagene). Names were converted to human gene symbols, whatever the organism studied; row order is not kept.

Genes (460): ABCC3 ABHD17C ABL1 ACAA2 ACSL3 ACSS3 ACTA2 ACTMAP ADAM12 ADAMTS10 ADGRA1 ADGRB1 ADGRG1 ADGRL2 ADGRL3 ADNP2 AEBP1 AFG3L2 AGFG2 AIF1L AKAP1 AMPH ANXA2 ARHGAP12 ARHGAP21 ARHGAP35 ARHGEF6 ARL4C ASS1 ATCAY ATP11C ATP1A2 ATP1B2 ATP2A2 ATP2B1 BBC3 BCAN BCAT1 BCL3 BCL7A BCLAF1 BCORL1 BEND6 BNC2 BOC BOK BTG2 C1QL1 C1QTNF6 CA2 CABLES1 CACNB2 CALM3 CANX CBLN1 CCDC80 CCN3 CCND2 CCNG1 CCNI CDC42EP3 CDCA7 CDH5 CDKN1A CEBPB CEBPD CLU CMBL CNEP1R1 CNIH3 CNRIP1 COL11A1 COL27A1 COL2A1 COL6A1 COL9A3 CORO1C CORO2B CP CPE CPNE5 CPT1C CPXM1 CRY1 CSPG4 CSPG5 CSRP1 CUL4B DAG1 DCAKD DDB2 DDIT3 DDX18 DDX19B DDX24 DDX3X DHX34 DHX9 DIPK1B DKK1 DLC1 DNMT3A DOC2A DPYSL3 DPYSL5 DTL DTX3L DUSP22 DUSP5 DYRK1B ECE1 EDA2R EEF2K EFEMP2 EGFR EGR1 EIF1 EIF3B EIF3F EIF5 ELMOD1 ELOVL2 EMILIN2 EMP1 ENOSF1 ENPP4 ENTREP3 EPHA2 EPHB2 EPS8 EYA4 F3 FAM107A FAM8A1 FBXL5 FBXO46 FCGRT FDFT1 FEZ1 FGFR1 FHOD3 FMNL3 FOSL2 FOXRED2 FSCN1 FSTL3 FUS FXR1 GABBR2 GAD1 GAL3ST3 GALNT17 GALNT2 GAS1 GATA2 GATAD2B GCNT2 GDF15 GDPD1 GEMIN4 GFPT2 GLB1L2 GLUL GNAO1 GNAS GNG2 GPATCH4 GPBP1 GPCPD1 GPM6A GPM6B GPR12 GPRIN1 GRID1 GTF3C1 GYG2 HAS3 HEY2 HIVEP2 HMGA2 HRH1 HS6ST2 HSPA1A HSPB1 ID1 IER2 IER5L IFI16 IFIT1 IFIT5 IFITM3 IGDCC4 IGFBPL1 IGSF3 IL11 INSYN1 INTS6 ITGA7 ITGB4 ITGB8 ITM2B JPT1 JUN JUND KCND3 KCNIP1 KCNQ3 KIAA0930 KIF24 KLF10 KLF13 KPNB1 KRCC1 KRI1 KSR1 LETMD1 LIMS1 LIPG LITAF LLGL1 LONRF2 LPAR1 LRIG1 LRP1 LRRC4B LTBP2 LZTS1 M6PR MAFF MANEAL MAP3K14 MAP6 MAPRE2 MAT2A MATR3 MCL1 MDFI MDK ME1 MED1 METAP2 MFSD2A MIB2 MLH1 MLXIP MMD MPC1 MSI1 MSMO1 MYO10 MYO1B MZT2B NAP1L4 NARS1 NASP NCAN NCAPD2 NECTIN1 NFIA NLGN4X NMRAL1 NOLC1 NOS2 NOTCH3 NPDC1 NRIP1 NTPCR NTSR1 NUCB1 NUCLEOLIN NUFIP2 NUP153 ODC1 ONECUT2 OSMR OTUD4 PALLD PALM3 PARK7 PARP1 PARP9 PASK PCDH19 PDE10A PDE1C PDE3A PDLIM1 PDLIM4 PEA15 PES1 PGRMC2 PHLPP1 PIK3C2B PITPNA PJVK PLAU PLAUR PLCD3 PLIN2 PLK2 PLP1 PLXNA2 PLXNA4 PMAIP1 PNP POLR1A POLR2A POP1 PPIF PPP6R3 PREX1 PRKD2 PRMT5 PTCHD4 PTPN12 PTPRN2 PURB PWP1 PXDC1 RAB36 RAD21 RASSF2 RBP1 RDX RFFL RGS16 RHBDL3 RHOB RHOJ RIMS4 RND3 RNF144A RNF145 RNF19A RNF19B RPGRIP1L RPL28 RRM2B RSRC2 RTN4RL2 S100A16 S100A6 S100B S1PR1 SALL2 SATB2 SCARA3 SCG2 SERPINE1 SERPINF1 SERPING1 SESN1 SESN2 SESN3 SEZ6L SFRP1 SGPP2 SH3BP5 SH3GL1 SHC2 SHISA5 SHISA9 SIAE SIGMAR1 SIRPA SLC13A5 SLC35A4 SLC35B2 SLC35E2B SLC4A4 SLCO4A1 SLFN12 SMC2 SMCHD1 SNED1 SNRPA SOCS3 SOD2 SOX2 SOX3 SOX4 SPARCL1 SPATS2L SPP1 SPRY1 SRC SRD5A1 SRPX SRSF5 ST6GALNAC5 STARD4 STARD7 STAT3 STEAP3 STK32B STMN3 STX1B SULF2 SYNPO SYT12 SYTL4 TASOR TBC1D17 TCF7L1 TEX15 TFAP2C TGIF1 THRAP3 THY1 TIMP1 TIMP4 TLR4 TMBIM6 TMED5 TMEM245 TMEM50A TMT1B TNC TNFRSF10B TNFRSF10D TNFRSF19 TNFRSF1B TNKS2 TOX TP53INP1 TRAF3 TRIP12 TRPT1 TSC22D1 TSPAN14 TTC9C TUBB4A TXNRD1 UBE2R2 UBE3C UGGT1 UHMK1 UHRF2 USP13 VCPIP1 VGF VWA5A WWP1 YBX3 YEATS2 YWHAE ZC3H13 ZDBF2 ZEB1 ZFC3H1 ZMAT3 ZNF256 ZNF300 ZNF423 ZNF436 ZNF469 ZNF618 ZNF623 ZNF91 ZYX
Column: 13229_2020_355_MOESM18_ESM.xlsx-Supplemental_Table_5-hNSCs_SATB2

Genes (121): ACTG2 ADGRA2 AHNAK ARHGEF4 ARL5A ATXN3 AXL BAMBI BMP5 BST2 C15orf40 CADPS CAVIN1 CCPG1 CD47 CD70 CLDN6 CNTN3 COL4A6 CPA4 CTNNA3 CXCL12 DDB2 DIDO1 DLX5 DSP EGR1 ELF4 EML2 EPHA7 F11R FAM111B FBLN5 FLRT2 FOSL2 FUS GFRA1 GPBAR1 GPX8 GRIA4 HCN4 HEATR1 HLA-E HSPA2 INPP5D ISLR2 ITGA7 KCNIP1 KLHDC9 KRT18 KRT8 LHX5 LMX1B LRRC17 LRRC8B LUM MAB21L1 MASP1 MBNL1 MGP MMRN1 MT1E MVP MYOF MYORG NCAN NEBL NFAT5 NKX6-1 NPAS3 NPTN NRXN1 NUMB ONECUT2 OTP P4HA1 PAX2 PCDH19 PCYT1B PDGFB PHOX2B PLAU PLEKHA4 PLXNA4 PPL PRC1 PRRX1 REEP1 RELL1 RGS5 RHOC SEL1L3 SEMA3C SFPQ SFRP1 SHOX2 SLC1A3 SOX9 SPARCL1 SUPT3H SUV39H2 TGFBI THBS1 TMEM151B TMOD2 TNC TNFSF9 TP53RK TRIM22 TRIP10 TSHZ3 TSLIG3C UACA VAT1L WASF2 WDR20 WRAP53 XRCC4 ZEB1 ZFHX3 ZFP36
Column: 13229_2020_355_MOESM18_ESM.xlsx-Supplemental_Table_5-hNSCs_NRXN1

Genes (1344): A1BG ABAT ABCA1 ABCA3 ABCA5 ABCB6 ABCC9 ABCD1 ABCG1 ABHD11 ABHD14B ABHD2 ABHD4 ABL2 ABR ACADSB ACADVL ACAP1 ACBD7 ACKR3 ACOXL ACSM3 ACSS3 ACVR2B ADA ADAM19 ADAM9 ADAMTS1 ADAMTS10 ADAMTS8 ADCY5 ADCY6 ADCYAP1R1 ADGRG2 ADGRG6 ADHFE1 ADM ADM2 AGBL4 AGFG2 AGO4 AGPAT4 AHNAK AHSA1 AHSP AIFM2 AK5 AKNA AKT1S1 ALDH1A3 ALDH1L2 ALG10B ALG9 AMBP AMN1 AMT ANGPT1 ANKRD6 ANO1 ANO9 ANXA2 ANXA6 AP5B1 APBB1 APBB2 APH1B APOBEC3B APOBEC3F AQP3 ARHGAP10 ARHGAP18 ARHGAP26 ARHGAP42 ARHGAP9 ARHGEF10L ARHGEF25 ARID2 ARNT2 ARRDC2 ARSD ASCC1 ASGR1 ASH2L ASNS ASPH ASS1 ASTN1 ASXL1 ATF3 ATG4A ATN1 ATOSA ATP10A ATP11A ATP1A2 ATP2A3 ATP6V0E2 ATP8A2 ATP8B3 ATP9A ATRX AUTS2 AVEN B2M B3GALT5 B3GALT6 B3GNT7 B3GNT9 B4GALNT3 BACH2 BAG2 BAIAP2L1 BAMBI BBS2 BBS9 BCAN BCL6 BCL7A BET1L BEX5 BICDL1 BIK BLMH BLTP3A BMAL1 BMAL2 BMERB1 BMF BNC2 BNIP3 BNIPL BOC BORCS8 BPHL BRD9 BRME1 BTF3 BTG1 BTG2 BTN3A1 C16orf96 C19orf81 C19orf84 C1S C1orf210 C1orf54 C1orf94 C22orf15 C2CD4C C4orf36 C5orf58 C8orf58 C8orf88 CA11 CA12 CABLES1 CACNB3 CACNG7 CACNG8 CADM1 CADM3 CADM4 CADPS CALCA CALCOCO2 CALCRL CALD1 CAMK1D CAMK2N1 CAMKK2 CANT1 CAP2 CAPN12 CAPN13 CAPN2 CAPNS1 CARS1 CAV1 CAV2 CBFB CBLN1 CBX7 CCAR1 CCBE1 CCDC167 CCDC172 CCDC24 CCDC51 CCDC8 CCKBR CCL28 CCNB1IP1 CCNE2 CD109 CD4 CD47 CD55 CD74 CD82 CD9 CDC42EP1 CDC42EP4 CDH1 CDIN1 CDKN1A CDX4 CEBPD CEL CEP112 CEP15 CEP170B CEP72 CFAP418 CFAP68 CFTR CGNL1 CHAC1 CHD3 CHGA CHODL CHST10 CHST9 CISH CLDN1 CLDN10 CLDN3 CLGN CLK3 CLTCL1 CLYBL CNKSR3 CNN1 CNP CNTFR CNTNAP2 CNTNAP3 COL16A1 COL25A1 COL6A1 COMMD3 CORO2B COX20 CPE CPEB1 CPEB2 CPNE2 CPXM1 CRABP1 CRB2 CREG1 CRELD2 CREM CRIP2 CRISPLD2 CRTC3 CRYAB CRYL1 CRYM CSKMT CSRP1 CSTF3 CTH CTNNA2 CTNNB1 CTNNBIP1 CTNND2 CTRL CTSD CTSV CTTNBP2 CXCL5 CXCL6 CXXC5 CYB5A CYP1B1 CYP26A1 CYTH1 DBF4B DCHS1 DCTPP1 DCUN1D2 DDHD2 DDIT3 DDIT4 DDX25 DDX39B DECR2 DENND2A DENND2D DERA DERL3 DES DGAT2 DGKK DHRS12 DHRS2 DHX32 DHX34 DIAPH2 DIP2C DIXDC1 DLGAP1 DLL3 DMXL2 DNAAF3 DNAAF9 DNAJA4 DNALI1 DNASE2 DND1 DOCK11 DOCK3 DOK1 DPP10 DPP4 DPP6 DPP9 DPPA5 DPYSL5 DRC11 DRD4 DRG2 DSP DSTYK DTX3L DUSP15 DUSP22 DUSP8 DYNC2I1 ECRG4 EDA2R EDARADD EDEM1 EDNRB EFCAB10 EFHC1 EFNA1 EFNB1 EGF EGR1 EIF1AY EMILIN2 EML1 ENGASE ENPP4 ENTPD5 ENTPD6 ENTREP2 EPDR1 EPHA4 EPHB6 EPM2A EPOP EPS8 EPS8L1 EPS8L2 ERC2 ERVMER34-1 ESRP2 ESYT2 EXOC3L2 EXOG F2RL1 FAM107B FAM171A2 FAM171B FAM219A FAM227B FAM234B FAM241B FAM24B FAM78B FAR2 FARP1 FBF1 FBN2 FBP1 FBXL20 FBXW4 FDXR FEZ1 FGD1 FGD5 FHL1 FHOD1 FHOD3 FKBP4 FKBP7 FLNC FLVCR2 FLYWCH2 FN3K FNDC4 FNIP1 FNIP2 FOSL1 FOXH1 FOXO3 FOXP1 FOXP3 FOXRED2 FREM2 FRY FST FSTL1 FTSJ3 FUCA1 FUT1 FXYD6 FZD2 FZD5 FZD6 GAL3ST4 GALNS GALNT14 GALNT18 GAP43 GARIN1B GARIN5A GAS1 GAS6 GAS7 GBE1 GBGT1 GCLM GCNT1 GCNT2 GCNT4 GEMIN2 GFOD1 GJC3 GLB1L3 GLCE GLI3 GLI4 GLIPR1L1 GLIPR2 GLT1D1 GMPPB GNA12 GNB4 GOLPH3L GPC6 GPHN GPM6A GPNMB GPR137B GPR160 GPR176 GPRIN1 GPSM2 GPT2 GPX3 GPX8 GRB10 GRHL3 GRPEL2 GSN GSR GSTK1 GSTM1 GYG2 GYPC H1-2 H1-3 H1-5 H2AC11 H2AC13 H2AC15 H2AC16 H2AC6 H2AC8 H2BC11 H2BC12 H2BC15 H2BC17 H2BC18 H2BC21 H2BC5 H2BC9 H3C1 H3C10 H3C13 H3C2 H3C3 H3C4 H3C6 H3C8 H4C12 H4C16 H4C4 H4C5 H4C8 H4C9 HAPLN3 HCN4 HDAC5 HEBP1 HEG1 HEMK1 HERC2 HERC4 HES3 HEY1 HIP1R HLA-B HMGA1 HOMER2 HOMEZ HPSE HRH3 HRK HS3ST3B1 HSD17B14 HSF2 HSP90B1 HSPA1A HSPA1B HSPA5 HSPA8 HSPB1 HSPB2 HTATIP2 HTR2C HYOU1 ICOSLG ID2 IDH2 IER3 IFFO2 IFI35 IFI6 IFIT5 IFITM1 IFITM3 IFT88 IGDCC3 IGDCC4 IGFBP3 IGFBP4 IGSF1 IGSF3 IGSF5 IGSF8 IGSF9B IL20RB IL23A IL27RA IL4R IL6ST INHBA INHBE INO80D INPP4A INPP5B INSR INSYN1 IQANK1 IQSEC2 IRF2BPL IRS4 ISG15 ITGA6 ITGB5 ITGB8 ITPR3 ITPRIP IVNS1ABP IZUMO2 JAKMIP2 JAM2 JPH1 JUN KBTBD11 KCNC4 KCNH2 KCNN1 KCNS1 KCTD11 KCTD21 KDM6B KDM8 KDR KEL KHDC4 KIAA0040 KIF5C KLF15 KLHDC7A KLHL13 KLHL14 KLHL15 KLHL18 KLHL24 KLHL4 KLKB1 KLRG1 KLRG2 KMT2C KREMEN2 KRT7 KYAT3 L3HYPDH LAMC3 LAMP5 LAMTOR4 LARP7 LASP1 LBH LCK LCOR LCTL LEF1 LFNG LGALS3BP LGI2 LHFPL4 LHFPL6 LHX5 LIF LIMA1 LIMD2 LINGO2 LIPE LMAN2L LMBR1L LMCD1 LMLN LMNA LMO3 LOC728392 LPIN2 LPL LRFN5 LRIG1 LRIG3 LRRC4B LRRC56 LRRC69 LRRC8A LRRN2 LRTOMT LSAMP LSM11 LTBP1 LYSMD2 MAB21L3 MAF MAGEE1 MAGEL2 MALT1 MAMDC2 MAMDC4 MAML3 MAN1A1 MAN2A2 MANF MANSC1 MAOA MAP1LC3A MAP1LC3C MAP2 MAP3K12 MAP3K14 MAPK10 MAPK4 MARCKS MAT1A MBNL3 MCC MCF2L MCHR1 MCOLN3 ME1 MEGF10 MEIS3 MET MEX3B MFAP3L MFGE8 MFSD6 MGA MGARP MGAT4B MIDEAS MLLT11 MLLT3 MLLT6 MLXIPL MMP17 MMP9 MOB3B MOB3C MOCOS MOV10 MPPE1 MRGPRF MRM1 MRPL24 MSI2 MT1H MT1X MTHFD2 MTSS1 MX2 MXI1 MXRA7 MYB MYCBP2 MYH14 MYH2 MYLIP MYO1F MYO5B NAA38 NAAA NACAD NAT2 NBEA NBEAL2 NBPF15 NBPF3 NCAM1 NCAPG2 NCOA7 NCR3LG1 NDN NDUFS4 NEBL NECAB2 NEFH NFIB NFIC NFKB2 NFKBIZ NFS1 NGEF NHS NIBAN1 NID2 NIN NINL NIPSNAP2 NIT2 NKAPL NLRP12 NME4 NMI NOP56 NOS1AP NOTCH3 NPFFR2 NPR1 NPTX1 NPTX2 NQO1 NR4A1 NRK NRN1L NRP2 NRROS NRSN2 NRXN1 NSD2 NSFL1C NSG1 NT5C2 NT5C3B NTAQ1 NTM NUDT19 NUMBL NXPE3 NXPH2 OAT OCLN ODC1 ODF2 OGDHL OLFM1 OLFML2A OPTN OR2B6 OSBPL1A OXCT2 OXTR P2RX5 P3H2 PABPC3 PABPC4L PADI2 PALLD PALM3 PANX2 PAPLN PAQR5 PAQR6 PAQR8 PARM1 PARP12 PBXIP1 PCBP3 PCBP4 PCCB PCDH11X PCDHA1 PCDHA6 PCDHB12 PCDHB13 PCDHB14 PCDHB16 PCDHGA10 PCDHGA11 PCDHGA2 PCDHGA8 PCDHGB1 PCDHGB4 PCDHGB5 PCDHGB7 PCDHGC3 PCK2 PCOLCE PCP4 PCSK1 PDE8A PDGFB PDGFRA PDK3 PDLIM3 PEG3 PELI3 PELO PEX6 PF4 PGAP4 PHC2 PHF21B PHGDH PHKA1 PHLPP2 PIAS2 PID1 PIDD1 PIGB PIK3CD PIR PIWIL2 PKNOX2 PKP2 PKP3 PLA2G4C PLCG2 PLCL2 PLD3 PLD5 PLEKHA2 PLEKHA6 PLEKHG4 PLK2 PLP2 PLPP2 PMEL PMEPA1 PNMA6A PNPO POGLUT2 POLA2 POLR3D POLR3GL POMT1 POTEF POU3F4 POU6F2 PPIC PPM1F PPME1 PPP1R16B PPP1R17 PPP1R1A PPP1R1B PPP2R2C PRDM10 PREX1 PREX2 PRIMA1 PRKCA PRKCB PRKCG PRKCH PRKD2 PROB1 PROCA1 PRODH PROM2 PROSER2 PRPH2 PRR13 PRRX2 PRSS21 PRSS35 PRTG PRX PRXL2C PSAT1 PSD PSD3 PSEN2 PSMA1 PSMB8 PSMC1 PSMC2 PSMD11 PSMD3 PSPH PSTK PTGIS PTN PTPMT1 PTPRN PUDP PXYLP1 PYGL QRICH2 RAB12 RAB17 RAB37 RAB40B RABL2A RAC3 RAD54L2 RALGPS1 RARRES2 RASGRP2 RBBP8 RBFA RBFOX3 RBL1 RBM11 RBM19 RDH13 RDM1 REC8 REG1A RFLNB RFX3 RGS5 RGS7BP RHBDL3 RHEBL1 RHOBTB3 RHOH RHOU RIBC2 RIF1 RIGI RIMS2 RIMS3 RIPK2 RIPK4 RIPOR2 RND1 RNF125 RNF128 RNF150 RNF170 RNF187 RNF212 RNF213 RNFT2 ROBO1 ROM1 RORA RORB RPGRIP1L RPL22L1 RPS6KA2 RPS6KB1 RPSA2 RRAGB RSPO4 RUVBL1 RWDD2B RYR2 S100A13 S1PR1 SAFB SAFB2 SAMD14 SAMD4A SAMD4B SAMHD1 SAP18 SAP25 SAT1 SAYSD1 SBF2 SCARA3 SCCPDH SCG5 SCHIP1 SCN4B SDC1 SDC4 SDF2L1 SDK1 SDK2 SEC14L4 SEC14L5 SELENOP SEMA5B SEMG1 SERPINA5 SERPINB1 SERPINB4 SERPINF1 SERPINH1 SESN1 SESN2 SESTD1 SETD7 SEZ6 SFI1 SFMBT1 SFN SFRP1 SFXN5 SGSM2 SH2B3 SH2D2A SH3BP5 SH3GL2 SH3GL3 SH3KBP1 SHANK3 SHC2 SHISA3 SHISAL2B SHMT2 SIAH2 SIMC1 SLC15A3 SLC16A1 SLC16A10 SLC16A3 SLC18B1 SLC1A3 SLC22A3 SLC22A31 SLC23A2 SLC27A2 SLC27A6 SLC29A2 SLC2A14 SLC35D2 SLC35F5 SLC37A4 SLC38A6 SLC39A6 SLC43A1 SLC44A5 SLC4A2 SLC4A8 SLC66A2 SLC66A3 SLC6A15 SLC6A16 SLC6A8 SLC7A1 SLC7A3 SLC8A2 SLC8B1 SLC9A7 SLC9B2 SLCO4A1 SLITRK5 SLK SLTM SMAD7 SMARCA2 SMARCD3 SMIM14 SMIM19 SMYD3 SNAPC1 SNCG SNTA1 SNURF SNX24 SNX32 SNX7 SOAT1 SOBP SOCS2 SORBS2 SOWAHC SOX11 SOX12 SOX15 SOX8 SOX9 SP140L SPINK1 SPIRE2 SPP1 SPRED2 SPSB2 SRR SRRM3 SSBP2 SSH1 SSTR2 ST3GAL6 ST6GALNAC3 STAC2 STAG3 STC2 STEAP1 STEAP1B STK17B STMN2 STON2 SULF1 SULF2 SULT1A1 SULT4A1 SUMF2 SUN2 SURF2 SUSD3 SUSD4 SVIP SWI5 SYN3 SYNE2 SYNGR1 SYNJ2 SYNPO2 SYT2 SYT3 SYT7 SYT9 SYTL2 TAC1 TAC3 TACC1 TADA2B TAF12 TAF5 TANC2 TAP1 TAP2 TBC1D24 TBC1D8 TBCD TBKBP1 TBL1X TBL2 TCEAL7 TCERG1L TCF7L1 TCIRG1 TCP11L2 TCTA TEAD2 TEDC1 TEK TESC TET3 TEX264 TFR2 TGFB1I1 THBS4 THRAP3 THRB TIGD7 TIMP2 TLE4 TMC6 TMEM108 TMEM123 TMEM132D TMEM143 TMEM163 TMEM18 TMEM37 TMEM38B TMEM45A TMEM79 TMPRSS2 TMSB15A TMSB4Y TMT1A TMTC1 TNFRSF10C TNFRSF11A TNFRSF8 TNFSF11 TNNI3 TNNT1 TNNT2 TNRC18 TNRC6C TNS2 TOLLIP TOM1L1 TOR3A TPD52L1 TPRN TRAF2 TRAF3 TRAPPC9 TRIB2 TRIB3 TRIL TRIM22 TRIM6 TRMO TRMT11 TRPS1 TSACC TSC22D3 TSGA10IP TSPAN2 TSPAN3 TSPAN7 TSPO TSPOAP1 TTC19 TTC3 TTC38 TTC39A TTLL1 TUBB4B TXN TXNDC16 TXNIP TYSND1 UACA UBASH3B UBE2J1 UCP2 UGT3A1 UGT8 UHRF1 ULBP1 UNC79 UNKL UPK3B USO1 USP3 USP9X UVRAG VASH1 VCP VEGFA VGLL3 VIPR2 VLDLR VPS37B VSIG10L VSNL1 WDR41 WDR72 WFIKKN1 WFS1 WIF1 WIPF1 WIPF3 WLS WNT5A WWTR1 XCL1 XK XKR5 XPA XPNPEP1 YEATS4 YIPF1 ZBED11 ZBED3 ZBTB10 ZBTB22 ZC3H18 ZC3H3 ZCWPW1 ZDHHC22 ZFC3H1 ZFP28 ZFP30 ZFP36 ZFR2 ZHX1 ZKSCAN2 ZNF100 ZNF174 ZNF180 ZNF185 ZNF208 ZNF215 ZNF239 ZNF254 ZNF257 ZNF268 ZNF283 ZNF287 ZNF292 ZNF311 ZNF382 ZNF385D ZNF395 ZNF404 ZNF425 ZNF43 ZNF451 ZNF460 ZNF462 ZNF471 ZNF483 ZNF516 ZNF521 ZNF558 ZNF562 ZNF57 ZNF572 ZNF626 ZNF649 ZNF664 ZNF681 ZNF699 ZNF714 ZNF718 ZNF726 ZNF730 ZNF75A ZNF77 ZNF800 ZNF813 ZNF835 ZNF850 ZNF860 ZNF878 ZSCAN2 ZSWIM1 ZSWIM6
Column: 13229_2020_355_MOESM18_ESM.xlsx-Supplemental_Table_5-iPSC_ATRX-_y

Genes (67): ACTA2 AGAP4 ALDOC APOBEC3B APOL2 ARL17A AURKC CCZ1 CCZ1B CDH9 CDIN1 CHAC1 CHD8 CSRP1 CTSF DDIT4 DPF1 DPYSL5 ENC1 FAM156A FAM184A FUT8 GJC1 GPHRA GTF2H2 GTF2I H4C5 HDAC4 HEY2 KIAA1217 KRABD2 MAGEA2 MUC4 MX2 NCAM1 NDUFB7 NOMO1 NOMO2 NPIPA1 NPIPA5 NPIPB5 OLIG3 PIWIL2 PKNOX2 PNMA6A RPP21 RUMY2 SESN2 SIAH2 SOX9 SPATA18 SPP1 SYT4 THOC3 TMEM106C TMSB4Y TSPAN11 TXNIP TYMS UVRAG VAT1L VLDLR WIPF1 ZFP3 ZNF518B ZNF587B ZNG1A
Column: 13229_2020_355_MOESM18_ESM.xlsx-Supplemental_Table_5-iPSC_CHD8-

Genes (210): ACTC1 ADGRA2 AFF2 AGAP4 AK2 ALDOC ALKBH3 AMIGO3 AMPH APOL2 AQP1 ARHGAP29 ARL17A ATP1A2 BCL3 BCL9L BHLHE40 BTBD17 C6orf141 CCDC141 CCDC8 CCKBR CCZ1 CCZ1B CDH13 CDH9 CDKN1A CH25H CHAC1 CNIH3 COXFA4L2 CR1L CRACD CRHBP CSNK2A3 CSRP1 CTHRC1 CTNND2 CXCL14 CXCL16 DISP1 DNAJC15 DOK4 DPF1 DPPA2 DPYSL5 DSEL EEPD1 EFNA1 EFNA3 EFR3A EGFLAM EGLN2 ELK3 ENO3 ENTPD2 EOGT EPAS1 ERF EXT1 FAM111A FAM156A FAT4 FEZ1 FEZF1 FLNC FMOD FTCD FURIN FUT8 FZD2 GABRP GATA2 GRB10 GRHL3 GRPR GTF2I HAND1 HAS2 HDAC4 HERC3 HEY2 HIVEP2 HMCN1 HPGD HSPA2 HTR1B IL11 IL6ST INKA1 ISL1 ITPRID2 ITPRIPL2 JADE2 JRK KAT2B KCNH2 KCNN1 KDM6B LHFPL6 LIX1L LRRC32 LRRN4 MAGEA4 MAP2 MAP3K13 MAP4K1 MCAM MN1 MTHFD1L MUC4 MYH14 NAE1 NAGS NEK9 NFKBID NIBAN1 NID2 NKD1 NLRP7 NOMO1 NOMO2 NPIPA1 NPIPA5 NPIPB5 NRK NRP1 NTS OC90 ODAD2 P4HA1 PARD3B PCDHA1 PCDHB10 PCDHB12 PCDHB16 PCDHGA2 PCTP PDE4A PDK1 PENK PER1 PHF19 PKIA PLAAT5 PLEKHH3 PLOD2 PLVAP PMP22 PNMA6A PPARGC1A PPIC PRICKLE1 PRRT1 PTPN14 RASGRF2 RHOBTB3 RHOC RSPO2 SAMD4A SATB2 SCN1B SCNN1G SERPINB4 SERPINB9 SESN2 SETD1B SH2B3 SHISAL1 SIPA1L2 SLC24A3 SORBS2 SP6 SPIN2A SPP1 SYT4 TBC1D23 TBL1Y TBX4 TCF7 TFPI TFPI2 THOC3 TMEM106C TMEM256 TMEM88 TMSB4Y TRIM58 TRIM61 TSHZ3 TXNIP UAP1L1 VAMP5 VAMP8 VAT1L VLDLR WDPCP WDR72 WNT3 WNT5A WNT8A ZBTB4 ZFP3 ZNF280D ZNF506 ZNF572 ZNF585B ZNF587B ZNF736 ZYG11A
Column: 13229_2020_355_MOESM18_ESM.xlsx-Supplemental_Table_5-iPSC_AFF2-_y

Genes (206): AARS1 ABRAXAS1 ADM2 AHR AK2 ALKBH2 ALKBH3 ANKRD50 AP5B1 APBB3 ASTE1 ATP11B B3GNT2 BBS5 BLTP1 BLTP3B BMPR2 BOC BTBD17 C13orf42 CAB39L CARS1 CCDC102A CCNG2 CD46 CDC42EP1 CEBPB CHAC1 CHMP6 CMTM3 CMTM4 CPNE2 CREBRF DLEU7 DLGAP3 DMPK DNAJC15 DPF1 EDIL3 EIF4EBP1 ELAC1 ERRFI1 EXOC8 FAM20C FBLL1 FBXL3 FCHO2 FEZF1 FMNL3 FOS FOSB FOXRED2 FUT9 FXYD6 GAS6 GBGT1 GDA GDPGP1 GJC1 GLS GNAS GPC6 GPD1L GPT2 GRID2 HAPLN4 HARBI1 HECA HERC4 HHIPL1 HMGN4 HMOX1 ID2 ID4 IFFO2 IFT46 INHBE KCNC3 KCNJ2 KIT KLF10 KLHL15 KLHL24 KPNA5 LAMP5 LATS2 LEF1 LHFPL4 LIFR LINGO1 LIX1L LOC728743 LPCAT2 LUZP2 MAGEA4 MAT2A MBP MCAT MET MGAT4A MICB MMP17 MPP7 MX2 MYH14 NEK9 NLGN4Y NOS1AP NRK PABPC3 PABPC4L PCDH11Y PCDHA3 PDE5A PDP1 PDSS2 PELI1 PHYHIP PKIB PLA2G4C PLOD2 PNMA3 PNRC1 POLR3H PPM1E PPP1R10 PPP1R15B PPP1R1A PRRT3 PSPC1 RASGRP2 RGS17 RGS5 RIMS2 RNASE4 RORA RPRD1A SCAMP4 SCML1 SERTAD2 SLC1A5 SLC2A12 SLC2A13 SLC38A2 SLC38A4 SLC43A1 SLC6A15 SLC6A9 SLC7A1 SLC7A2 SLC7A5 SLTM SNAPC1 SNX30 SOCS5 SOWAHD SPIB SQSTM1 SRSF2 STK17B STK40 STON1 STRA6 STXBP5 SYNJ2 SYT1 SYT13 SYT4 TBL1Y TCAF1 TCF24 TEDC1 TENT5A TESC TIPARP TMEM185B TMEM200C TMSB4Y TNFAIP8 TOB1 TP53INP1 TRIM61 TRNP1 VPS37B WDR5B WDR72 YARS1 YPEL2 ZBTB34 ZFC3H1 ZNF121 ZNF239 ZNF248 ZNF280D ZNF292 ZNF311 ZNF43 ZNF493 ZNF585B ZNF605 ZNF710 ZNF736 ZNF737 ZNF747 ZNF777 ZNF850
Column: 13229_2020_355_MOESM18_ESM.xlsx-Supplemental_Table_5-iPSC_CACNA1C-_-

Genes (54): AGAP4 ARL17A ASAP2 ATP6V1F CCDC125 CCDC141 CCZ1 CCZ1B CHAC1 CSRP1 CTSF DPYSL5 EOGT FAM156A FUT8 GABRP GPHRA GTF2H2 GTF2I H2AC6 HDX KCNQ2 LHX4 MAGEA2 MDGA2 MUC4 NDUFB7 NFKBID NOMO1 NOMO2 NOMO3 NPIPA1 NPIPA5 NPIPB5 NRCAM PIWIL2 PNMA6A RGS5 RIPOR2 RUMY2 SELENOP SERPINB4 SESN2 SPINK5 SYT4 SYTL2 TBC1D15 THOC3 TMEM106C TMSB4Y TVP23B ZNF726 ZNF850 ZSWIM9
Column: 13229_2020_355_MOESM18_ESM.xlsx-Supplemental_Table_5-iPSC_KCNQ2-_-

Genes (1954): AACS AADAT AAK1 AARD ABCA2 ABCA3 ABCA5 ABCC5 ABHD14B ABHD5 ABR ABRACL ACACA ACAD11 ACAT2 ACBD4 ACLY ACOT1 ACOT13 ACOT2 ACRBP ACSF2 ACSL4 ACSM3 ACTA1 ACTN3 ADA ADAM19 ADAMTS15 ADAMTS16 ADAMTS2 ADAMTSL4 ADCY3 ADHFE1 ADI1 ADM ADPGK ADPRH ADRA2A ADRA2C ADSS1 AFAP1L1 AFAP1L2 AFG2A AFMID AFP AGAP4 AGBL5 AGFG2 AGO4 AGPAT3 AGPAT5 AGTRAP AHCYL2 AHNAK AIFM2 AIM2 AIP AJAP1 AJUBA AK4 AK5 AK7 AKAP14 AKAP8L AKIRIN2 AKNA ALDH16A1 ALDH1A3 ALOX5 ALPG ALS2CL AMACR AMIGO2 AMOTL1 AMOTL2 AMPH AMZ2 ANAPC16 ANAPC4 ANAPC7 ANG ANGPTL2 ANKDD1A ANKRD13B ANKRD17 ANKRD23 ANKRD49 ANKRD50 ANO4 ANOS1 ANP32E AP1S3 AP4B1 AP5S1 APELA AQP3 ARC ARFGAP3 ARFRP1 ARHGAP18 ARHGAP22 ARHGAP25 ARHGAP28 ARHGDIG ARHGEF35 ARHGEF40 ARHGEF5 ARID5A ARL10 ARL17A ARL2 ARMCX1 ARNT2 ARRDC1 ARRDC3 ARRDC4 ARSG ASAH1 ASF1B ASIC3 ASNS ASPHD2 ASS1 ASTN1 ASTN2 ASXL1 ASXL2 ATAD3B ATF5 ATF7IP2 ATG2B ATG4A ATG4B ATL1 ATOSB ATP10A ATP10D ATP1B2 ATP2A1 ATP2B1 ATP2B4 ATP2C2 ATP6V0D1 ATP6V1A ATP6V1H ATP7B ATP8A2 ATRAID ATXN1L ATXN2 AURKC AUTS2 B3GALT1 B3GALT6 B3GAT1 B3GLCT B3GNT2 B9D1 BACC1 BACE2 BAG1 BANP BAZ1A BAZ2B BBS2 BBS9 BCAM BCAS3 BCAS4 BCKDHA BCL11B BCL2L1 BCL6B BCL9L BEND7 BEX1 BID BIK BIRC6 BIVM BKGD BLM BLOC1S4 BLVRB BMAL1 BMAL2 BMP2 BMP7 BNIP3L BOC BORCS6 BRCA1 BRCA2 BRCC3 BRD10 BRD2 BRI3BP BRME1 BRPF1 BSCL2 BST2 BTBD17 BTBD2 BTBD9 BTG2 BTRC C11orf65 C13orf42 C14orf132 C14orf39 C16orf96 C18orf32 C19orf33 C1QL3 C1QTNF6 C1R C1orf116 C1orf216 C1orf226 C21orf58 C2CD3 C2CD4C C3 C6orf132 C7orf25 C8orf88 CA7 CAB39L CACNA1H CACNA2D2 CACNG7 CADM3 CALB1 CALD1 CAMK2D CAMK4 CAMKV CAND1 CANT1 CAPG CAPN12 CAPN15 CAPN6 CARHSP1 CARMIL2 CASP3 CASQ1 CASTOR1 CAVIN1 CBLC CBR3 CBX4 CBX7 CC2D1B CCBE1 CCDC102B CCDC142 CCDC169 CCDC18 CCDC77 CCDC8 CCDC85B CCHCR1 CCKBR CCNB1IP1 CCND1 CCNE2 CCP110 CCZ1 CCZ1B CD46 CD52 CD72 CDC14B CDC42EP5 CDH13 CDH9 CDK14 CDK16 CDK18 CDKL3 CDKN1A CDKN1C CDYL CEBPD CEBPZOS CELSR1 CEND1 CENPI CEP15 CEP162 CEP70 CERS4 CFAP20DC CFAP263 CFAP92 CFAP95 CFTR CGAS CHAC1 CHCHD4 CHCHD6 CHGA CHIC2 CHMP2A CHN1 CHP2 CHRM3 CHRNA5 CHRNB2 CHST2 CHST7 CIAO2B CIART CIDEB CILP2 CIMAP3 CIP2A CITED2 CKMT1A CKMT1B CKS1B CLCNKB CLDN19 CLDN4 CLGN CLIC6 CLMN CLTC CLTRN CLYBL CMPK1 CMTM4 CNDP2 CNGA1 CNIH2 CNPPD1 COBL COG7 COL21A1 COL22A1 COL2A1 COL5A2 COL9A3 COMMD4 COMMD9 COMTD1 COPS9 COQ5 CORO1A CORO2B COX6B2 CPAP CPEB4 CPNE2 CPNE9 CPS1 CPT1A CPZ CRABP2 CRAT CRB2 CRELD1 CRELD2 CRIP1 CRISPLD2 CRLF1 CRMP1 CRTAC1 CRTAP CRTC3 CRY2 CRYBB1 CRYBG3 CRYL1 CSKMT CSMD2 CSNK1E CSPP1 CSRNP1 CTCFL CTDSP2 CTSB CTSH CTTNBP2 CTTNBP2NL CTXN1 CUEDC2 CUL1 CUL7 CYB561A3 CYB5B CYB5R3 CYBA CYBRD1 CYGB CYP11A1 CYP26A1 CYP27A1 CYP27C1 CYP2B6 CYP4F22 CYP51A1 CYSTM1 CYYR1 DAAM1 DAB2 DAGLA DBI DBNL DCBLD2 DCHS1 DDB2 DDHD2 DDIT4 DDT DDX10 DDX11 DDX17 DDX46 DEF6 DENND1C DENND6A DEPDC1B DEPDC7 DEPP1 DEPTOR DERL3 DES DESI1 DFFB DGAT2 DGCR6 DGKA DGKK DHCR24 DHCR7 DHDH DHFR DHFR2 DHRS12 DHRS2 DHTKD1 DHX29 DHX40 DIP2B DKKL1 DLG2 DLGAP3 DLL1 DLL3 DMRTA1 DNA2 DNAAF11 DNAAF19 DNAAF9 DNAJB1 DNAJC13 DNAJC4 DNAJC7 DNASE1L1 DNHD1 DNPEP DOCK3 DOCK4 DOCK7 DOK3 DOK4 DOP1A DPEP1 DPEP3 DPF1 DPH6 DPM3 DPP7 DPPA3 DPYSL5 DRAM2 DRC11 DRC9 DSC2 DSE DTNA DTNB DTWD2 DTX4 DUSP14 DUSP15 DUSP2 DUSP5 DUT DYDC2 DYNC1I1 DYNC2H1 DYNC2I1 DYNLL1 DYNLRB1 E2F2 E2F3 ECEL1 ECH1 ECHDC2 ECPAS EDIL3 EEA1 EEF1A1 EEF1A2 EFHD1 EFNA1 EFNA3 EGFL6 EGFL7 EGLN2 EGR1 EGR2 EGR3 EGR4 EHBP1L1 EIF2D EIF4EBP1 EIF4EBP2 ELAC1 ELAVL2 ELF3 ELL2 ELOVL6 ELP4 EMD EMID1 EMILIN3 EML2 ENC1 ENO2 ENTPD2 ENTREP1 ENTREP2 EPB41L1 EPHA2 EPHA8 EPHB1 EPHX2 ERBB2 ERCC1 ESRRA ESYT2 ETFDH ETHE1 ETV1 ETV6 EXD3 EXOC3L2 EXOC4 EXOC6 EXTL2 EZH2 F12 F2RL1 F8A1 FA2H FABP5 FABP7 FADS1 FADS3 FAM111A FAM111B FAM117A FAM124B FAM156A FAM161A FAM167A FAM171B FAM184A FAM185A FAM193A FAM20C FAM219A FAM222A FAM228B FAM53B FAM53C FAM76A FAM86B1 FANCD2 FANCF FASN FAXDC2 FBLIM1 FBN2 FBXL12 FBXL14 FBXL15 FBXL16 FBXO2 FBXO36 FBXO42 FBXW4 FBXW8 FDPS FDXR FERMT1 FERMT3 FEZ2 FGD5 FGF11 FGF12 FGF2 FGFBP3 FGFR2 FGFR3 FGGY FHDC1 FHIP2B FHIT FHL2 FHOD3 FIBCD1 FILIP1 FKBP1B FKBP8 FLOT1 FLRT2 FNDC10 FOS FOSL1 FOSL2 FOXB1 FOXH1 FOXI3 FOXO3B FOXP1 FRAT2 FRMD4A FRZB FSD1L FUT2 FXYD1 FXYD5 FZD5 FZD6 FZD7 G0S2 GAA GAB2 GABRA3 GABRE GABRP GADD45B GALK1 GALNT12 GALNT16 GAMT GARIN5A GARNL3 GAS6 GATM GBA1 GBE1 GCHFR GCLC GDAP1 GDF15 GDF3 GDI1 GEMIN5 GEMIN6 GFOD2 GFRA1 GFY GHDC GJC3 GK GLB1L GLB1L2 GLB1L3 GLI2 GLIS2 GLP1R GLRX2 GLS2 GLUL GNAO1 GNG11 GNG2 GNG3 GNG4 GNG7 GNMT GOLIM4 GOLT1A GON4L GON7 GOPC GOT1 GPC2 GPD2 GPHRA GPLD1 GPM6B GPR108 GPR137C GPR153 GPR19 GPR63 GPRC5B GPRC5C GPRIN1 GRHL3 GRHPR GRIN2D GRINA GRIP2 GRK6 GRPR GSTA4 GSTO2 GSTT1 GTF2B GTF2H2 GTF2H2C_2 GTF2I GTPBP1 GUCA1A GUCA1B H1-0 H1-2 H2AC11 H2AC13 H2AC15 H2AC16 H2AC17 H2AC20 H2AC25 H2AC8 H2AZ1 H2BC12 H2BC5 H2BC9 H3C10 H3C13 H4C16 H4C8 H4C9 HACD4 HAPLN4 HAS2 HAS3 HAUS4 HAUS5 HAX1 HCFC1R1 HCK HCN3 HDAC4 HEATR5B HECTD2 HENMT1 HERC2 HES3 HEYL HHEX HIBADH HID1 HIF3A HILPDA HLA-E HLA-F HLTF HMCN2 HMGCL HMGCR HMGCS1 HMGN2 HNMT HNRNPD HNRNPDL HNRNPM HNRNPU HPDL HPN HPRT1 HPS3 HPS4 HPSE HRC HS1BP3 HS3ST2 HS3ST3A1 HSD11B1L HSD11B2 HSD17B14 HSD17B7 HSD17B8 HSD3B7 HSPA12A HSPA2 HSPA5 HTR1A HUNK HVCN1 HYKK ICA1 ICOSLG ID1 ID2 ID3 ID4 IDE IDI1 IFI27L2 IFI30 IFI35 IFIT5 IFITM1 IFT22 IFT54 IFT70A IFTAP IGF2BP2 IGF2R IGFBP2 IGFBP6 IGSF11 IGSF21 IGSF9 IKBKE IKZF2 IL11 IL17RA IL17RD IL20RB IL23A IL4R ILKAP IMMP2L INKA2 INSIG1 INTS6L INVS IPO8 IQGAP2 IRAG1 IRF2 IRGQ IRX2 ISG15 ITGA2B ITM2A IVNS1ABP IZUMO2 JAG1 JAG2 JAZF1 JDP2 JOSD2 JPH1 JRKL JUN JUNB KAT6A KAT6B KAT7 KATNAL1 KATNAL2 KCNA1 KCNH2 KCTD12 KDF1 KIAA0753 KIAA1328 KIF11 KIF17 KIF21A KIF24 KIF25 KIF3B KIRREL1 KITLG KIZ KLC3 KLF10 KLF11 KLF12 KLF13 KLF6 KLHDC9 KLHL15 KLHL21 KLHL4 KLK10 KLK6 KLK8 KNDC1 KNL1 KNSTRN KRABD2 KRT7 KXD1 L3HYPDH L3MBTL1 LAMA2 LAMA5 LAMP1 LAMP5 LARP4B LATS2 LBR LDHD LDLR LEAP2 LEPR LETM1 LGALS1 LGI4 LGR4 LHFPL2 LHFPL6 LHPP LIG1 LIMA1 LIPG LITAF LMCD1 LMF1 LMNB1 LMO3 LMO7 LPAR3 LRATD2 LRIF1 LRIG1 LRIG3 LRRC1 LRRC17 LRRC23 LRRC37A2 LRRC3B LRRC41 LRRC49 LRRC4B LRRCC1 LRRTM3 LSM11 LSS LTBP4 LUC7L LUZP1 LUZP2 LYNX1 LYPD1 LYRM9 LYSMD4 M1AP MACF1 MACROD1 MACROD2 MACROH2A1 MAD2L2 MADCAM1 MAFF MAGEA2 MAGEA4 MAGEE1 MAGEF1 MAML2 MAN1C1 MAN2B1 MAN2C1 MAP10 MAP1A MAP2K5 MAP3K1 MAP3K6 MAP4K1 MAP7D1 MAPK13 MAPK8IP2 MAPK8IP3 MAPRE3 MARK4 MARVELD1 MAT1A MB MBD5 MBLAC2 MBNL1 MBOAT1 MCC MCHR1 MCM9 MCUB MDFI MDGA2 MDH1B MDN1 MEF2B MEIOB MEIOC METRNL METTL22 METTL27 METTL5 METTL8 MEX3A MEX3C MFHAS1 MFNG MFSD1 MFSD6 MGMT MICOS10 MID1 MIDEAS MIDN MIEN1 MIF4GD MKRN2 MLF1 MLH3 MLKL MLLT11 MLXIPL MMAA MMP11 MMP14 MMP24 MNT MON1A MORN2 MOXD1 MPC1 MPP2 MPPED2 MPV17L MPZL3 MREG MRM1 MSANTD2 MSANTD3 MSI2 MSMO1 MSRB2 MSTO1 MT1G MT1X MTCL3 MTFMT MTG1 MTHFD1 MTMR1 MTMR10 MTSS1 MVB12A MVD MVK MVP MXI1 MXRA7 MYADM MYD88 MYL11 MYO15B MYO1B MYO1C MYO5B MYO5C MYORG MYOZ1 MYPOP MYRF N4BP3 NAALAD2 NAALADL1 NAB2 NACAD NAGA NAGK NAGPA NAP1L2 NAT9 NAV1 NBPF1 NCAM1 NCAPG NCBP3 NDN NDUFA7 NDUFAF7 NDUFB7 NEBL NECAB2 NECTIN2 NEFM NEK11 NELFCD NELFE NEMP2 NETO1 NEURL2 NEURL4 NFE2 NFIB NFKB1 NFKBID NFU1 NHERF2 NHSL3 NICOL1 NID1 NID2 NINJ1 NIPAL1 NIPSNAP1 NIPSNAP2 NKAIN4 NKD2 NLGN4X NME1 NMI NOMO1 NOMO2 NOMO3 NOP14 NOS1AP NOXA1 NPAS1 NPAS4 NPEPPS NPFFR2 NPHP4 NPIPA1 NPIPB3 NPIPB5 NPIPB9 NPR1 NPTX1 NPTXR NQO1 NR1D1 NR1D2 NR3C1 NR4A1 NRIP1 NRP2 NRXN2 NSF NSUN7 NT5M NTF4 NTS NUAK2 NUDT10 NUDT17 NUDT19 NUDT7 NUDT8 NUFIP2 OBI1 ODC1 OLFM1 OLFM2 OLFML3 OPCML OPLAH OPTN ORM2 OSMR OTX2 OVGP1 OVOL1 OXTR P4HA1 P4HA2 P4HTM PABPC3 PACC1 PACS2 PADI3 PAH PALM PALM3 PAN2 PANK1 PANX1 PAQR4 PARVA PARVB PC PCBP3 PCDH1 PCDH18 PCDH8 PCDHA10 PCDHA11 PCDHA12 PCDHB12 PCDHB16 PCDHB2 PCDHB3 PCDHB5 PCDHGB4 PCDHGB5 PCDHGC3 PCED1A PCIF1 PCK2 PCLAF PCNX4 PCSK1 PCSK4 PCSK5 PCSK7 PCSK9 PCYT1A PCYT1B PDE3B PDE4B PDE4DIP PDE6B PDGFB PDGFD PDLIM2 PDSS1 PEG10 PELI1 PER2 PER3 PERP PEX11G PEX26 PFAS PFKFB3 PFKL PGAM2 PGBD5 PGGHG PGM2 PGM2L1 PGPEP1 PHC2 PHGDH PHLDA2 PHLDA3 PHLDB2 PHLPP1 PHTF1 PHYH PHYHD1 PHYKPL PI4KA PIGL PIGW PIK3AP1 PIK3C3 PIK3R4 PIK3R5 PIM2 PIM3 PINLYP PIP5K1A PIP5K1B PITPNM3 PIWIL2 PKIA PKLR PKN3 PKP2 PLA2G3 PLA2G6 PLA2G7 PLAAT3 PLAAT4 PLAAT5 PLAGL2 PLAT PLCB1 PLCD1 PLCH1 PLEKHA6 PLEKHG4 PLEKHG5 PLEKHH2 PLEKHH3 PLEKHO2 PLK2 PLPP3 PLPP6 PMAIP1 PNCK PNMA6A PNMT PNPLA3 PNPLA4 PNRC1 PODXL POFUT2 POLA1 POLD4 POLR3GL POM121 POMT2 POP1 PORCN POU2F3 POU6F2 PPA1 PPDPF PPFIBP2 PPIC PPIP5K1 PPM1G PPM1J PPM1N PPP1R15B PPP1R17 PPP1R1C PPP1R3B PPP2R1B PRELID2 PRELID3A PREX2 PRIM2 PRKAB1 PRKACB PRKAR1B PRKCA PRKCB PRKCH PRKD1 PRKD3 PRKDC PRODH PROKR1 PROM2 PRPS2 PRRG1 PRRX2 PRSS35 PRSS8 PRTFDC1 PRX PSMB8 PSMB9 PSMC3IP PSME4 PTGR1 PTGR2 PTN PTPN5 PTPN9 PTPRN2 PTTG1 PUS1 PVALB PXDC1 PYCR1 PYDC1 PYROXD2 QRICH2 QTGAL R3HDM2 RAB11FIP1 RAB25 RAB27A RAB2B RAB32 RAB33A RAB37 RAB3IL1 RABL2A RABL2B RAD23A RAD51B RAD51D RAD52 RADX RALGPS1 RAMP2 RANBP2 RAPGEF5 RARRES2 RASEF RASGEF1B RASGRF2 RASSF2 RASSF4 RASSF7 RB1 RBM15 RBM19 RBM43 RBM47 RBMS1 RBP1 RBP7 RCAN1 RDM1 REEP2 REEP4 REEP6 RENBP RGS10 RHBDD1 RHBDL1 RHOD RHOH RHPN2 RIGI RILPL1 RIMS2 RIMS3 RIPK1 RMI1 RNASET2 RNF135 RNF144A RNF144B RNF145 RNF157 RNF187 RNF213 RNPEPL1 ROBO3 ROR1 RORB RPL12 RPL22L1 RPL27 RPL32 RPL36A RPL4 RPP21 RPP40 RPS11 RPS14 RPS16 RPS4Y1 RPS6KA2 RPS6KA5 RPS6KL1 RPUSD3 RRAGD RRAS RRM1 RRM2 RRP36 RSRC2 RTL5 RTN4R RTP1 RUBCNL RUMY2 RUSF1 RXYLT1 S100A1 S100A4 SACK1D SACK1F SALL1 SAP25 SARDH SAT1 SATB2 SAXO4 SCAPER SCD SCFD2 SCG3 SCGB3A2 SCMH1 SCN5A SCN9A SCNN1G SCRN2 SCRN3 SCUBE3 SCYL3 SDC1 SDF2L1 SDHAF4 SDK2 SEC24D SEC61G SELENOI SELENOM SELENON SELENOV SEMA3A SEMA3D SEMA5B SEMA6D SEMG1 SENP2 SEPHS1 SERP2 SERPINB9 SERPINI1 SERTAD1 SERTAD3 SESN2 SESTD1 SETD1B SETD4 SETD6 SEZ6 SFMBT1 SFMBT2 SFT2D2 SFT2D3 SFXN2 SFXN5 SGMS2 SH2D2A SH2D3C SH2D5 SH3BGR SH3BP4 SH3KBP1 SHARPIN SHC2 SHCBP1 SHISA4 SHISAL1 SIK2 SIL1 SIPA1L1 SIRT1 SIRT2 SIT1 SKA3 SKP2 SLAIN1 SLC12A2 SLC13A3 SLC13A4 SLC15A2 SLC15A4 SLC16A13 SLC16A5 SLC1A3 SLC20A1 SLC20A2 SLC22A15 SLC24A3 SLC25A14 SLC25A19 SLC25A37 SLC25A4 SLC25A44 SLC26A2 SLC27A1 SLC27A4 SLC27A5 SLC29A2 SLC2A6 SLC31A2 SLC35D2 SLC35E2B SLC35F2 SLC35G2 SLC38A10 SLC38A3 SLC38A5 SLC38A7 SLC39A8 SLC43A3 SLC44A3 SLC44A4 SLC46A1 SLC48A1 SLC52A3 SLC5A12 SLC66A3 SLC67A1 SLC6A8 SLC7A3 SLC7A8 SLC9A5 SLCO1A2 SLF2 SLTM SMAD1 SMIM1 SMIM14 SMIM19 SMIM24 SMOX SMPDL3A SMTN SMYD2 SNAI1 SNAI3 SNAPC1 SNAPC3 SNAPC5 SNPH SNTB2 SNX27 SNX7 SOBP SOCS4 SOD3 SORBS3 SOX15 SOX2 SOX21 SOX8 SP110 SP140L SPACA9 SPIB SPIN2A SPINK5 SPOCK2 SPPL2A SPRTN SPSB1 SPTSSB SQLE SRGAP3 SSBP2 SSH2 SSH3 ST3GAL2 ST3GAL3 ST3GAL4 ST6GAL2 ST6GALNAC3 ST7 ST8SIA3 STAG1 STAG3 STAMBPL1 STARD4 STEAP1 STIM1 STK10 STK17B STK38L STK39 STMN2 STMN3 STN1 STON1 STON2 STOX2 STX16 STX17 STX1A STX3 STX5 STX8 STYXL1 SUCLG2 SUGCT SULT2B1 SUMF2 SUSD2 SUSD5 SV2A SVIL SVOPL SYCE2 SYCP2L SYDE2 SYK SYN1 SYN3 SYNGR3 SYP SYPL2 SYT11 SYT12 SYT2 SYT4 SYT7 SYT9 SYTL1 TACR3 TAF5 TANC2 TAP1 TBC1D26 TBC1D5 TBCCD1 TBPL1 TBX6 TCEA2 TCEAL1 TCEAL5 TCFL5 TCL1B TCP10L TDRD5 TDRP TEAD3 TECPR2 TEF TEK TENM3 TENT5B TEX15 TEX30 TFAP2C TFR2 TGFBR2 TGIF1 THADA THBS1 THBS2 THBS3 THBS4 THNSL2 THOC3 THRB THSD4 TIGD1 TIMM17B TIMP4 TIPARP TJP3 TLCD5 TLE2 TLE5 TLE6 TLL2 TLNRD1 TM4SF18 TM6SF2 TM9SF4 TMBIM1 TMC4 TMC7 TMCC2 TMEFF2 TMEM129 TMEM130 TMEM134 TMEM141 TMEM161A TMEM163 TMEM169 TMEM177 TMEM179B TMEM190 TMEM219 TMEM220 TMEM234 TMEM250 TMEM256 TMEM38A TMEM41A TMEM42 TMEM51 TMEM54 TMEM59L TMEM63B TMEM64 TMEM8B TMEM91 TMEM97 TMLHE TMOD2 TMPRSS11E TMPRSS2 TMSB4Y TMT1A TMTC1 TMTC3 TNC TNFRSF10C TNFRSF12A TNFRSF8 TNIK TNMD TNNC1 TNNC2 TNNI3 TNNT1 TNS2 TNXB TOB1 TOB2 TOMM40L TP53BP1 TP53I3 TPD52L1 TPGS1 TPM1 TRAPPC6A TRDN TREX1 TRIB3 TRIL TRIM2 TRIM59 TRIM65 TRIM71 TRIM9 TRIP12 TRMO TRPC4 TRPM4 TSC22D3 TSEN15 TSLIG2 TSPAN18 TSPAN33 TSPAN4 TSPYL2 TSPYL4 TSTD1 TTC17 TTC3 TTC7B TTLL1 TTLL4 TTLL6 TTLL7 TTYH1 TUBA1A TUBA1B TUBB2A TUBB2B TUBB3 TUBG2 TUFT1 TVP23B TXNDC17 TXNIP UAP1L1 UBALD1 UBE2O UBE4B UBR3 UCHL3 UGGT1 ULK2 UNC13A UNC5A UNKL UPK1A UPRT UQCC1 UQCC2 USP18 USP3 USP51 USPL1 UTP20 UVSSA VAMP5 VANGL1 VARS1 VASN VAT1L VCAN VEGFA VEPH1 VGF VIPR2 VPS50 VSIG10 VWDE WASHC1 WASHC2C WASHC3 WASL WDR20 WDR35 WDR4 WDR54 WDR73 WDR77 WDR81 WDR86 WHRN WIPI1 WNK3 WNT5A WSCD1 WTIP WWTR1 XPO6 XRCC2 XRCC4 XXYLT1 YBX2 YIPF2 YPEL1 ZBTB7B ZC3H4 ZC3HAV1 ZC3HAV1L ZCCHC12 ZCRB1 ZDHHC22 ZDHHC6 ZFP2 ZFP36 ZFP57 ZFP62 ZFR2 ZFYVE1 ZFYVE26 ZIC3 ZKSCAN7 ZMAT5 ZMYND12 ZNF12 ZNF121 ZNF155 ZNF165 ZNF185 ZNF200 ZNF233 ZNF263 ZNF280C ZNF286A ZNF318 ZNF333 ZNF385C ZNF407 ZNF41 ZNF423 ZNF443 ZNF461 ZNF462 ZNF558 ZNF567 ZNF57 ZNF585A ZNF594 ZNF597 ZNF613 ZNF627 ZNF649 ZNF658 ZNF70 ZNF74 ZNF747 ZNF77 ZNF827 ZNF844 ZNF850 ZNF860 ZNFX1 ZNG1A ZNG1B ZNG1F ZSCAN10 ZW10 ZYG11B ZZEF1
Column: 13229_2020_355_MOESM18_ESM.xlsx-Supplemental_Table_5-iPSC_SCN2A-_-

Paper: PMC7304190 (part 2 of 4)
